Gene lists read by software from the paper's tables and supplementary files (Rummagene). Names were converted to human gene symbols, whatever the organism studied; row order is not kept.

Genes (15): INSR IL19 DOCK9 CTSB LIFR CD109 CCL1 PILRA EFNA5 COL1A1 CCL19 MET MBL2 KDR PLXNB2
Column: genes-13-01892.nxml--Proteins
Caption: CTSB with eBMD were detected using data from both the KORA and INTERVAL studies (**Table 2**)  Association between circulating protein levels and eBMDMR-PRESSOCTSBCCL1CCL19CD109COL1A1DOCK9EFNA5IL19INSRKDRLIFRMBL2METPILRAPLXNB2

Paper: PMC9601451
